Gene lists read by software from the paper's tables and supplementary files (Rummagene). Names were converted to human gene symbols, whatever the organism studied; row order is not kept.

Genes (2385): A2M AAAS AAMP AAR2 AARS2 AASDHPPT AASS ABCA10 ABCA12 ABCA5 ABCB10 ABCB5 ABCC11 ABCC2 ABCC5 ABCD2 ABCD3 ABCE1 ABCF2 ABHD12 ABHD13 ABRAXAS2 ACAA1 ACAA2 ACACA ACAD8 ACAD9 ACADM ACADSB ACAT1 ACAT2 ACLY ACOT7 ACOT8 ACOT9 ACP1 ACSL1 ACSL3 ACSL4 ACSL6 ACSM2B ACSM4 ACSS1 ACTB ACTBL2 ACTC1 ACTL7B ACTL9 ACTN3 ACTR1A ACTR1B ACTR2 ACTR5 ADAM19 ADAM32 ADCY1 ADCY10 ADGRB2 ADGRE3 ADGRF4 ADH1A ADM ADRM1 ADSL ADSS1 AFAP1L1 AFF4 AFG3L2 AGAP1 AGK AGPAT5 AGPS AHCTF1 AHCYL1 AHNAK2 AHRR AHSA1 AIFM1 AIMP1 AIMP2 AIP AK6 AKAP10 AKAP4 ALDH16A1 ALDH18A1 ALDH1A2 ALDH1B1 ALDH1L2 ALDH2 ALDH3A2 ALDH6A1 ALDH7A1 ALDH9A1 ALG1 ALG6 ALKBH4 ALKBH5 ALMS1 AMDHD1 AMH AMIGO2 AMOTL1 AMT ANGPTL4 ANK2 ANKFN1 ANKH ANKRD17 ANKRD18A ANKRD30B ANO4 ANTXRL ANXA2 AOC2 AP2S1 AP3S1 AP4E1 APBB1 APC2 APEX2 APMAP APOH APOL2 APOM APOOL APRT ARAF ARAP2 ARAP3 ARC ARCN1 ARF3 ARF4 ARF5 ARF6 ARHGAP11A ARHGAP29 ARHGAP30 ARHGDIB ARHGEF12 ARHGEF2 ARID1A ARID3B ARL1 ARL13B ARL6 ARL8A ARL8B ARMC1 ARMCX1 ARMCX3 ARNT ARNT2 ARPC3 ARPC5 ARRDC4 ASAP1 ASGR2 ASIC3 ASNS ASS1 ASXL1 ATAD1 ATAD3A ATAD3B ATAD3C ATF7IP ATF7IP2 ATG101 ATG3 ATG4B ATL3 ATM ATOSA ATP10D ATP13A2 ATP1A1 ATP1B3 ATP2A2 ATP2B1 ATP2B3 ATP5F1A ATP5F1B ATP5F1C ATP5MF ATP5MG ATP5MK ATP5PB ATP5PD ATP5PO ATP6V1A ATP6V1B2 ATP6V1H ATP8A1 ATP8B4 ATR ATRIP ATXN10 ATXN2L AUP1 AURKA AURKB AURKC AVL9 AXIN2 B4GALT3 BABAM1 BABAM2 BACH1 BAG2 BAG4 BAG5 BBS9 BCCIP BCKDHA BCKDK BFSP1 BICD1 BICDL2 BIK BIRC2 BIRC6 BLMH BLTP2 BLVRA BMAL2 BMF BMPR1A BOLA1 BOLA2 BOP1 BPIFA2 BRIP1 BSG BTAF1 BTBD8 BTN2A1 BTRC BUB3 C17orf75 C1QBP C3 C3orf62 C6orf120 C7 CACNA1G CACNA1S CACNA2D1 CACNA2D2 CACNG5 CACNG6 CACYBP CAD CADM1 CALML6 CALR3 CAMK2A CAMK2D CAMKV CAND1 CAND2 CANX CAPN1 CAPN14 CAPN15 CAPN5 CAPZA1 CAPZA2 CAPZB CASD1 CASP10 CAT CAV2 CBR3 CBR4 CBS CBX3 CCDC127 CCDC15 CCDC157 CCDC158 CCDC160 CCDC170 CCDC175 CCDC181 CCDC47 CCDC80 CCDC83 CCDC88C CCDC89 CCDC97 CCHCR1 CCL8 CCNA2 CCNB1 CCNB1IP1 CCND2 CCND3 CCNE1 CCNE2 CCR1 CCT2 CCT3 CCT4 CCT5 CCT6A CCT7 CCT8 CCZ1B CD2BP2 CD320 CD4 CD5L CDC123 CDC20 CDC37 CDC42 CDC42BPA CDC42BPB CDC42BPG CDC42EP1 CDC45 CDC6 CDCA2 CDH18 CDH23 CDH3 CDH5 CDIPT CDK1 CDK10 CDK2 CDK3 CDK4 CDK5 CDKN1A CDKN2A CDKN2AIP CEBPB CENPA CEP112 CEP135 CEP152 CEP162 CEP76 CEPT1 CES1 CFAP298 CFAP43 CFAP44 CFAP54 CFAP58 CFAP65 CFAP70 CFL1 CGAS CGNL1 CHAF1B CHCHD3 CHD6 CHEK1 CHERP CHORDC1 CHRAC1 CHRDL1 CHST13 CHTF18 CHTF8 CHUK CIAO1 CIAO2B CILP CIP2A CISD1 CIT CKAP4 CKAP5 CKM CLCF1 CLDN25 CLDND1 CLEC1B CLNS1A CLOCK CLPP CLPTM1 CLPX CLSPN CLU CLUH CMAS CMYA5 CNDP2 CNGA4 CNIH4 CNOT8 CNP CNPPD1 CNTN2 COA7 COG1 COL11A1 COL16A1 COL2A1 COL3A1 COL6A1 COL6A3 COL6A5 COMMD2 COMMD4 COMT COPA COPB1 COPB2 COPE COPG1 COPS2 COPS3 COPS4 COPS5 COPS8 COPZ1 COQ5 COQ8A CORO2B COX11 COX20 COX4I1 COX5A COXFA4 CPAMD8 CPNE1 CPNE3 CPOX CPSF1 CPSF3 CPSF4L CPT1A CPVL CR1 CRACD CRNKL1 CRNN CROT CRYZL1 CSDE1 CSE1L CSF3R CSK CSNK2B CSRP1 CSRP2 CTBP1 CTBP2 CTDP1 CTNNAL1 CTNND1 CTPS1 CTPS2 CTSB CTSD CTU1 CUBN CUL1 CUL4B CUL9 CUX2 CYB5R4 CYBC1 CYC1 CYFIP1 CYP11B1 CYP20A1 CYP21A2 CYP4F12 CYRIB DARS1 DBN1 DBR1 DCAF7 DCAKD DCD DCDC2C DCLK2 DCP1A DCP2 DCT DCTD DCTN1 DCTN2 DCTN6 DCTPP1 DCXR DDB1 DDOST DDR2 DDX1 DDX17 DDX18 DDX19A DDX19B DDX20 DDX23 DDX31 DDX39A DDX39B DDX5 DDX6 DDX60L DECR2 DENND3 DENND4A DENND4C DENND6A DERL2 DFFA DHCR24 DHCR7 DHDH DHH DHRS4 DHRS7B DHX15 DHX9 DICER1 DIP2B DIRAS2 DIS3 DISP1 DLD DLG2 DLGAP2 DLST DMAC2 DMBX1 DMD DNA2 DNAH1 DNAH10 DNAH17 DNAH2 DNAH8 DNAH9 DNAI3 DNAJA1 DNAJA2 DNAJA3 DNAJA4 DNAJB1 DNAJB13 DNAJC11 DNAJC13 DNAJC7 DNM1 DNM2 DNMT1 DNPH1 DOCK3 DOCK7 DOCK8 DPF1 DPH1 DPM1 DPYSL2 DPYSL4 DPYSL5 DRG1 DSC2 DSCC1 DSG1 DSG3 DSP DST DSTN DTL DUSP19 DUSP9 DUT DVL3 DYNC1H1 DYNC1LI1 DYNC1LI2 DYNLRB2 DYNLT1 EARS2 EBP ECHDC1 ECHDC2 ECI2 EDC3 EDC4 EDRF1 EEF1A1 EEF1A2 EEF1D EEF1G EEF2 EEF2K EEFSEC EFCAB12 EFHD2 EFTUD2 EGLN1 EHD1 EHD4 EHMT1 EIF1 EIF2AK1 EIF2B3 EIF2D EIF2S1 EIF2S3 EIF3E EIF3F EIF3G EIF3H EIF4A1 EIF4A3 EIF4E EIF4EBP3 EIF4G2 EIF5A EIF5A2 EIF6 ELAC2 ELAPOR2 ELL2 ELOB EMC10 EMC2 EMC4 EMC7 EMC8 EMD EML5 EML6 EMSY ENAH ENO1 ENO3 ENO4 EPB41L2 EPG5 EPHA4 EPHB4 EPM2AIP1 EPPK1 EPRS1 EPS8L3 EQTN ERAL1 ERC2 ERCC2 ERCC6L ERGIC1 ERLIN1 ERLIN2 ERN1 ERN2 ERP44 ESM1 ESYT1 ESYT2 ETFA ETFB ETFBKMT ETS1 EVA1B EVI5 EXD3 EXOSC7 EYS EZR F5 F7 FAF2 FAHD1 FAHD2A FAHD2B FAM193A FAM199X FAM91A1 FANCD2 FANCE FANCI FAR1 FARSA FARSB FASN FASTKD2 FASTKD4 FASTKD5 FAT1 FBL FBLN2 FBLN7 FBXL12 FBXL20 FBXO40 FBXO42 FBXW11 FBXW5 FCAMR FDFT1 FDPS FDXR FECH FEN1 FGD5 FGF11 FGF8 FGR FHAD1 FHL5 FILIP1 FKBP5 FKBP8 FLAD1 FLNA FLOT1 FMR1 FN3KRP FOXRED1 FPGS FPGT FRAS1 FRMD4B FRMD7 FRMPD2 FRMPD4 FSIP2 FTCD FTO FTSJ1 FUCA2 FXR1 FYCO1 FZD9 G2E3 G6PD GAA GABBR2 GABRA5 GALK1 GALNT1 GALNT14 GAPDH GAPVD1 GART GAS2L2 GATB GATD3 GATM GCAT GCDH GCLM GCN1 GDAP1 GET1 GFM1 GFM2 GFPT1 GGNBP2 GID8 GINS1 GIPR GLA GLB1 GLCCI1 GLDN GLG1 GLO1 GLRX3 GLUD1 GMCL2 GMDS GMNN GMPPA GMPPB GMPS GNA13 GNAI1 GNAI2 GNAI3 GNAQ GNAS GNB1 GNB1L GNB2 GNE GNPAT GOLGA2 GOLGA3 GOLGA4 GOLGB1 GOLIM4 GOLPH3 GOLPH3L GOT2 GPAM GPAT4 GPD1 GPD1L GPD2 GPKOW GPN1 GPR107 GPR161 GPR179 GPR82 GPRIN1 GPS1 GPX4 GPX7 GPX8 GRAMD1A GRB2 GRHPR GRIA3 GRIK1 GRIN2A GRM4 GRM8 GRSF1 GRXCR2 GSDMD GSK3B GSPT1 GSTK1 GSTP1 GTF2B GTF2IRD2B GTF3C2 GTF3C5 GTPBP1 GTPBP2 GTSF1L H1-2 H1-4 H1-6 H2AC12 H2AZ1 H2BC12 H4C1 HACD2 HACD3 HACL2 HADHA HADHB HAGH HAPLN2 HASPIN HAT1 HAX1 HDAC1 HDDC2 HDHD5 HDIP1 HEATR1 HEATR3 HEATR5A HEATR6 HEATR9 HECTD1 HELLS HELZ HIGD1A HINT1 HIP1R HIVEP1 HIVEP3 HK1 HK2 HLA-A HLA-B HLA-C HLTF HM13 HMCES HMCN1 HMGCS1 HMOX2 HMX1 HNRNPA0 HNRNPA1 HNRNPF HNRNPH1 HNRNPH2 HNRNPK HNRNPLL HNRNPM HNRNPU HOOK1 HOOK3 HPF1 HPRT1 HRH1 HSD17B10 HSD17B11 HSD17B12 HSD17B4 HSD17B8 HSDL1 HSDL2 HSP90AA1 HSP90AB1 HSP90B1 HSPA12A HSPA1A HSPA1L HSPA4 HSPA5 HSPA8 HSPA9 HSPB1 HSPD1 HSPH1 HTRA4 HTT HUS1 HYAL4 HYOU1 IARS2 IDH1 IDH2 IDH3A IDH3B IDH3G IDI1 IFI16 IFI35 IFNA10 IFT140 IGBP1 IGDCC4 IGF2BP3 IGFBP5 IGFBPL1 IGFN1 IGIP IGSF21 IGSF3 IKBKB IKBKG IL17RC IL17RD IL1RAP ILF3 ILK ILKAP IMMT IMPA1 IMPACT IMPDH2 INMT INPP4A INPP5D INSC INTS11 INTS4 INTS5 INTS7 IPO4 IPO5 IPO9 IQCN IQGAP1 IQGAP3 IRAK1 IRF2BP1 IRF3 IRGM IRS4 ISOC2 ISYNA1 ITCH ITGAV ITGB2 ITPA ITPK1 ITPR1 JADE1 JAG2 JMJD1C JMJD4 JUP KAT6B KCNMA1 KCNQ1 KCTD10 KDM3B KDM5A KDR KEAP1 KHDRBS1 KHSRP KIF11 KIF13B KIF14 KIF18A KIF1C KIF20A KIF23 KIF4A KIFC1 KLF13 KLF4 KLHDC9 KLHL10 KLHL14 KLHL29 KLHL31 KLHL36 KMT2C KNL1 KPLCE KPNA2 KPNA4 KPNB1 KRTAP10-7 KRTAP12-1 KRTAP19-2 KRTAP4-8 KRTAP5-1 KRTAP5-3 KRTAP5-6 KRTAP5-7 KRTAP5-8 KRTAP5-9 KRTAP9-7 KTI12 L2HGDH LAGE3 LAMA4 LAMB3 LAMP3 LANCL1 LANCL2 LAP3 LARP4 LARS1 LBR LCE1E LCE3A LCORL LDHA LDHB LHFPL4 LHX6 LIG1 LIMA1 LMNA LMNB1 LONP1 LONRF2 LPCAT1 LRFN1 LRP1 LRP1B LRP2BP LRPPRC LRRC1 LRRC14 LRRC39 LRRC41 LRRC47 LRRC59 LRRC69 LRRC8B LRRIQ1 LSM12 LTBP1 LTBP2 LTBP3 LTN1 LUZP2 LY75 LYPD3 LYPLA2 LYPLAL1 LYSMD4 LZTFL1 LZTS3 MAD2L1 MADD MAEA MAGED1 MAGED2 MAMLD1 MAP2 MAP2K1 MAP2K2 MAP2K3 MAP2K6 MAP2K7 MAP3K13 MAP3K3 MAP3K7CL MAP4K1 MAP7D1 MAPK1 MAPK14 MAPK15 MAPK3 MAPK7 MAPRE2 MARCKSL1 MASP1 MAT2A MAT2B MAVS MBP MCCC2 MCL1 MCM3 MCM4 MCM5 MCM6 MCM7 MCMBP MCMDC2 MCTS1 MCU MCUB MCUR1 MDH1B MEAK7 MED1 MED14 MED17 MED20 MED26 MEGF10 MEI1 MEN1 METTL13 METTL15 METTL17 MFN1 MFN2 MGA MGAM MGAT2 MGST3 MIA3 MID2 MIDEAS MIMS1 MIOS MKI67 MKRN1 MLEC MLF2 MLH3 MLKL MME MMP27 MMUT MOCS1 MOV10 MPDU1 MPDZ MPP1 MPRIP MPST MRAP MRGPRE MRGPRX1 MRI1 MRO MRPL16 MRPL39 MRPL44 MRPL53 MRPS14 MRS2 MSH2 MSH3 MSH6 MSTO1 MT-CO2 MT-ND5 MT1M MTCH1 MTCH2 MTFP1 MTFR1L MTHFD1 MTHFD1L MTHFD2 MTMR14 MTPAP MTR MTUS2 MTX1 MUC16 MUC3A MUC5B MUC6 MVK MYC MYCBP2 MYF6 MYH7 MYH8 MYL6 MYLK MYNN MYO10 MYO18B MYO3A MYO5C MYO7A MYT1L N4BP2 NAA10 NAA15 NAA38 NACA NACC1 NAMPT NAP1L1 NAP1L4 NAPA NARS1 NAT1 NAV1 NAXE NBAS NBEA NBN NBR1 NCAN NCAPH NCKAP1 NCKAP5 NCLN NCOA1 NCOA4 NCSTN NDST4 NDUFA10 NDUFA11 NDUFA13 NDUFA5 NDUFA6 NDUFA8 NDUFA9 NDUFAF2 NDUFAF3 NDUFAF4 NDUFAF6 NDUFB10 NDUFB4 NDUFB9 NDUFS2 NDUFS3 NDUFS4 NDUFS7 NDUFS8 NDUFV1 NEFH NEK6 NEK7 NELFE NELL1 NEU1 NEU2 NFS1 NHLRC2 NIBAN3 NIN NIPSNAP1 NIPSNAP2 NKIRAS2 NLRP14 NLRP4 NLRP5 NLRP7 NLRP9 NMD3 NME1 NME2 NME3 NME7 NMRAL1 NOA1 NOBOX NOC2L NONO NOSIP NOTCH2 NPEPPS NPIPB15 NPIPB3 NPM1 NPM3 NPNT NPTN NRARP NRAS NRDC NRXN1 NSD2 NSDHL NSF NSMCE2 NSUN2 NSUN6 NT5DC2 NTMT1 NTNG1 NTPCR NUB1 NUBP2 NUBPL NUDC NUDT1 NUDT10 NUDT11 NUDT21 NUDT6 NUP107 NUP153 NUP155 NUP160 NUP205 NUP37 NUP93 NUP98 NXN OAT OCEL1 OCLN OCRL ODAD1 ODAD2 OLFML3 OLR1 OPA1 OR10H3 OR13C2 OR2A14 OR2A4 OR2AG1 OR4K1 OR51B6 OR51F1 OR51L1 OR5A2 OR5B2 OR5C1 OR8G1 ORC4 OSBPL3 OSGEP OSGEPL1 OTOL1 OTUB1 OTULIN OXA1L OXSR1 P2RY11 PABIR3 PACS1 PAFAH1B1 PAICS PANK4 PAPPA2 PAQR6 PAQR8 PARG PARK7 PARL PARP10 PATL2 PAXBP1 PAXIP1 PBDC1 PC PCBP1 PCBP2 PCBP3 PCBP4 PCCB PCDH15 PCDH17 PCDHA13 PCDHA5 PCDHGA5 PCID2 PCLAF PCMT1 PCNA PCNT PCNX3 PCSK1 PCSK5 PDCD2 PDCD2L PDCD6 PDCD6IP PDE10A PDE2A PDE3B PDE4DIP PDE5A PDE9A PDHA1 PDHB PDHX PDIA2 PDIA3 PDIA6 PDK1 PDK3 PDLIM7 PDP1 PDS5B PDSS1 PDXP PEAK1 PELO PEX11B PEX6 PEX7 PFAS PFDN2 PFKL PFKM PFKP PFN1 PFN2 PGAM5 PGAP1 PGM2 PGM3 PGP PGR PGRMC1 PGRMC2 PHB1 PHB2 PHF1 PHF19 PHF7 PHGDH PHKG2 PHOSPHO1 PIGK PIGL PIGS PIH1D2 PIK3C3 PIK3CD PIP4P1 PISD PKD1L3 PKD2 PKHD1L1 PKM PKNOX1 PLA2G6 PLAUR PLCB2 PLCE1 PLCG1 PLCH2 PLCXD2 PLD2 PLD3 PLEC PLEKHA6 PLEKHG4 PLEKHH1 PLEKHN1 PLK1 PLOD1 PLOD2 PLPP6 PLS1 PLS3 PLXDC2 PM20D2 PMM2 PMPCB PMS1 PMS2 PNKD PNMA8A PNMT PNN PNPLA7 POLD1 POLD2 POLD3 POLDIP2 POLE POLE2 POLE3 POLR1A POLR1B POLR1C POLR2B POLR2C POLR2H PON2 POTEE POTEJ POU3F4 PPA1 PPA2 PPARD PPAT PPIA PPID PPM1A PPM1F PPM1G PPM1L PPOX PPP1CA PPP1CC PPP1R12C PPP1R13L PPP1R15B PPP1R35 PPP1R3C PPP1R8 PPP2CB PPP2R1A PPP2R2A PPP2R5C PPP3CA PPP4C PPP4R3A PPP6C PPT1 PRC1 PRDX1 PRDX2 PRDX3 PRDX5 PRDX6 PREB PRF1 PRKAA1 PRKAB1 PRKACB PRKAG1 PRKCD PRKCI PRKDC PRMT5 PROKR2 PROM1 PROM2 PRORP PROX1 PRPF19 PRPF4 PRPF6 PRPF8 PRPS1 PRPS2 PRPSAP1 PRPSAP2 PRR11 PRR12 PRR36 PRRX2 PRSS16 PRSS53 PRTG PSMA2 PSMA3 PSMA4 PSMA5 PSMA7 PSMB2 PSMB6 PSMB8 PSMC1 PSMC2 PSMC3 PSMC4 PSMC5 PSMC6 PSMD10 PSMD11 PSMD12 PSMD2 PSMD3 PSMD4 PSMD6 PSMD8 PSMD9 PSME3 PSPH PTGR3 PTOV1 PTPMT1 PTPN1 PTPN23 PTPRD PTPRZ1 PTRH2 PUM1 PUS7L PYCR1 PYCR2 PYCR3 PYDC1 QKI QNG1 QPCTL QRICH2 QTRT2 RAB10 RAB11FIP3 RAB11FIP5 RAB13 RAB14 RAB18 RAB1A RAB1B RAB21 RAB24 RAB29 RAB32 RAB34 RAB35 RAB3B RAB3D RAB4A RAB5A RAB5B RAB5C RAB6A RAB6C RAB8A RAB9A RABL3 RAC1 RAC2 RAC3 RACK1 RAD23A RAD50 RAD51 RAD51C RAD9A RAE1 RAF1 RAG1 RALA RAN RANBP1 RANBP17 RANBP2 RANGAP1 RAP1B RAP1GAP RAP2A RAPGEF3 RARS1 RARS2 RASGRP2 RASIP1 RASSF7 RB1CC1 RBBP4 RBBP7 RBKS RBL1 RBM12B RBM14 RBM15 RBM17 RBM19 RBM4 RBM43 RBM4B RBX1 RCCD1 RCN2 RCOR2 RDH13 RDH14 RDH16 REEP4 REG3G RELCH REPS1 RFC1 RFC2 RFC3 RFC4 RFC5 RFFL RFPL2 RFPL4B RFT1 RGP1 RGS12 RGS22 RGSL1 RHBDD2 RHEB RHOA RHOC RHOG RHOT1 RHOT2 RHOV RIBC2 RIMBP3 RIMOC1 RIN1 RIOK1 RMDN1 RMI2 RNASEH2A RNASEH2B RNASEH2C RNF112 RNF123 RNF126 RNF150 RNF17 RNF213 RNF32 RNF5 RNGTT RNH1 RNPEP RO60 ROR1 RPA1 RPEL1 RPL10 RPL10A RPL11 RPL12 RPL13 RPL18 RPL22 RPL23 RPL27 RPL27A RPL29 RPL3 RPL31 RPL34 RPL38 RPL5 RPL6 RPL7 RPL8 RPLP0 RPLP1 RPN1 RPN2 RPP30 RPP38 RPS10 RPS11 RPS12 RPS13 RPS14 RPS15A RPS16 RPS17 RPS18 RPS2 RPS20 RPS23 RPS24 RPS25 RPS26 RPS27 RPS27L RPS28 RPS3 RPS3A RPS4X RPS5 RPS6 RPS6KA1 RPS6KA4 RPS7 RPS8 RPS9 RPSA RRAGA RRAGB RRAS RRAS2 RRBP1 RRM1 RRM2 RRP15 RSAD1 RSF1 RSU1 RTCA RTCB RTKN RTL5 RTN3 RTRAF RTTN RUBCN RUBCNL RUFY1 RUVBL1 RUVBL2 RYR1 S100A9 SACK1G SACM1L SAE1 SALL4 SAMD9 SAMHD1 SAMM50 SANBR SARNP SARS2 SAT2 SBDS SBSN SCAMP3 SCCPDH SCGB1D4 SCO1 SCO2 SCUBE1 SCUBE3 SDF4 SDHA SDHAF3 SDHB SDSL SEC13 SEC22B SEC23A SEC23B SEC24A SEC61A1 SEC61B SEH1L SELENOP SEMA3E SEPHS1 SEPHS2 SERBP1 SERPINH1 SETD5 SF3B6 SFPQ SFXN1 SFXN2 SFXN4 SGK3 SGMS1 SGPL1 SGSH SH2B2 SH2D3A SH2D3C SH2D4A SH3BP1 SH3RF1 SHCBP1L SHPK SHPRH SIK3 SIPA1L2 SIPA1L3 SIT1 SIVA1 SKI SKIC2 SKIC3 SKIC8 SKP1 SLAMF7 SLC12A5 SLC12A7 SLC15A5 SLC16A1 SLC1A5 SLC22A9 SLC25A1 SLC25A10 SLC25A11 SLC25A12 SLC25A13 SLC25A15 SLC25A18 SLC25A19 SLC25A20 SLC25A21 SLC25A22 SLC25A24 SLC25A25 SLC25A26 SLC25A27 SLC25A29 SLC25A3 SLC25A30 SLC25A32 SLC25A35 SLC25A36 SLC25A4 SLC25A40 SLC25A5 SLC25A6 SLC2A1 SLC2A14 SLC30A1 SLC35B2 SLC35E1 SLC35F6 SLC38A10 SLC38A8 SLC39A7 SLC39A9 SLC3A2 SLC44A3 SLC47A2 SLC4A10 SLC5A3 SLC67A1 SLC6A1 SLC7A5 SLC9A1 SLCO2B1 SLIRP SLIT1 SLIT3 SLITRK3 SLX4 SMAD1 SMAD5 SMARCA4 SMARCAD1 SMARCB1 SMARCD1 SMC1A SMC2 SMC3 SMC4 SMG7 SMG8 SMYD5 SNAI3 SNAP47 SND1 SNRNP200 SNRNP40 SNRNP70 SNRPB SNRPD3 SNRPE SNRPF SNX2 SNX27 SNX31 SNX6 SNX8 SORL1 SOS1 SOX5 SP1 SPART SPAST SPATA31A1 SPATC1 SPATS2L SPEG SPEN SPESP1 SPI1 SPMIP7 SPNS1 SPO11 SPRTN SPRY1 SPTBN1 SPTBN2 SPTBN4 SPTLC1 SPTLC2 SRD5A1 SRM SRPRA SRPRB SRR SRRM2 SRSF3 SRSF5 SS18L2 SSBP1 SSC5D SSR1 SSR3 SSR4 STAM2 STAT1 STAT2 STAT3 STAU1 STBD1 STH STIM2 STK26 STK31 STK32C STK39 STOM STOML1 STOML2 STRAP STRN3 STT3A STUB1 STX17 STXBP2 SUCLA2 SUCLG1 SUCLG2 SUFU SUGP2 SULF1 SUPT6H SVEP1 SWAP70 SYCP1 SYCP2 SYK SYNE1 SYNE2 SYNGR3 SYT8 TAB3 TACC2 TACO1 TADA2A TAF1C TAF2 TAGLN2 TAL1 TAMM41 TANC1 TARDBP TARS2 TARS3 TAS2R16 TASOR TASOR2 TATDN3 TBC1D15 TBC1D22B TBC1D4 TBC1D8 TBC1D9B TBCB TBCK TBXA2R TC2N TCAF1 TCEAL4 TCIRG1 TCP1 TCP11L1 TDP2 TDRD6 TDRD7 TDRKH TEC TECPR1 TECR TENM2 TES TET1 TFB2M TFRC TG TGM4 THAP3 THEM6 THEMIS2 THOC3 THTPA TIGAR TIMM17A TIMM17B TIMM21 TIMM23 TIMM29 TIMM44 TIMM50 TIMMDC1 TIPRL TJP2 TKT TLK1 TLK2 TLN2 TLR7 TMCO1 TMED10 TMED3 TMED5 TMEM11 TMEM126A TMEM165 TMEM170B TMEM177 TMEM18 TMEM223 TMEM273 TMEM33 TMEM41A TMEM45A TMEM68 TMEM70 TMEM9 TMLHE TMPO TMPRSS3 TMPRSS4 TMPRSS5 TMT1A TMTC2 TMTC3 TMUB1 TMX3 TNFRSF25 TNIP2 TNK1 TNPO1 TNPO2 TNS2 TOE1 TOGARAM1 TOMM22 TOMM40 TOMM40L TOMM70 TOP3A TOR1AIP2 TP53 TP53BP2 TPP1 TRADD TRAF3 TRAF3IP2 TRAF4 TRAF6 TRAFD1 TRANK1 TRAP1 TRAPPC1 TRAPPC10 TRAPPC11 TRAPPC3 TRAPPC5 TRIM14 TRIM22 TRIM28 TRIM31 TRIM35 TRIM37 TRIM4 TRIM41 TRIM43B TRIM54 TRIM65 TRIM72 TRIP13 TRMT10C TRMT112 TRMT61B TRNP1 TROAP TRPM3 TRPM5 TRPS1 TRPV3 TRRAP TSC1 TSLIG3B TSLIG3C TSPAN12 TST TTC21A TTC4 TTC7B TTLL5 TTLL6 TTN TUBA1A TUBA1B TUBA1C TUBA4A TUBB TUBB1 TUBB2A TUBB2B TUBB3 TUBB4A TUBB4B TUBB6 TUBB8 TUBG1 TUFM TWF2 TWIST2 TXLNB TXN TXNDC9 TXNL1 TYMS U2SURP UACA UBA1 UBA7 UBC UBE2M UBE2R2 UBE2S UBE3C UBL5 UBR2 UBR4 UBR7 UBTF UBXN1 UBXN7 UCK2 UCMA UFSP2 UGDH UGGT1 UGT2B17 ULBP2 ULK4 UMPS UNC45A UNC5CL UPF1 UPRT UQCC2 UQCRC2 UQCRFS1 UQCRQ URB1 UROC1 USF1 USH2A USP15 USP25 USP34 USP43 USP48 USP6 USP7 USP9X USP9Y VAC14 VANGL2 VAPB VAT1 VCL VDAC1 VDAC2 VDAC3 VEGFC VIM VMP1 VN1R5 VPS13A VPS26A VPS29 VPS35 VPS4A VPS4B VPS52 VWA8 VWC2 VWF WARS1 WBP11 WDFY3 WDR11 WDR35 WDR4 WDR44 WDR45 WDR54 WDR72 WDR77 WDR90 WDTC1 WFDC11 WNK2 WRNIP1 WWP2 XDH XPO1 XPOT XRCC3 XRN2 XYLT1 YAF2 YARS1 YARS2 YBEY YBX1 YIF1A YIPF5 YIPF6 YME1L1 YTHDF2 YWHAB YWHAE YWHAG YWHAH YWHAQ YWHAZ ZAN ZBED1 ZBTB12 ZBTB34 ZBTB8A ZC3HAV1 ZC3HAV1L ZC3HC1 ZCCHC10 ZDHHC17 ZDHHC3 ZEB2 ZFAND1 ZFP64 ZFX ZFYVE16 ZFYVE26 ZFYVE9 ZGLP1 ZGRF1 ZMYM4 ZNF212 ZNF227 ZNF236 ZNF276 ZNF281 ZNF436 ZNF438 ZNF44 ZNF490 ZNF512B ZNF573 ZNF592 ZNF628 ZNF672 ZNF689 ZNF704 ZNF717 ZNF750 ZNF782 ZNF827 ZNF831 ZNF837 ZNF844 ZNF875 ZNF883 ZNFX1 ZNG1F ZRANB3 ZSCAN4 ZSCAN9
Column: NIHMS1517596-supplement-5.xlsx-PCNA_Cytosolic-PREY_1
Caption: (HCIPs) was generated as described previously (Chen et al., 2016; Li et al., 2017) (**Table S4**)

Paper: PMC6364303 (part 4 of 6)
